Paper: PMC12888517
Source: Rummagene, which extracts columns of genes from supplementary tables. Genes are given as human symbols even where the study used another organism, and not in the table's order.

Column: 12885_2025_Article_15458.nxml-Table_2-Gene
Genes (10): OXA1L, KIT, KRAS, TP53, RAC1, NRAS, BRAF, PIK3CA, CDKN2A, KNSTRN
